Paper: PMC8813077
Gene lists read by software from the paper's tables and supplementary files (Rummagene). Names were converted to human gene symbols, whatever the organism studied; row order is not kept.

Column: KEPI_16_1853317.nxml--Unnamed_2
Caption: the closest gene being a zinc finger protein gene ZNF217 (approx. 200 kb upstream) (**Table 2a**)  Top ranked list of DMPs associated with severe adolescent victimization in the paired analysis of discordant MZ twin pairsIllumina gene annotationFBXO17ZMYM1AREL1FAM174ANEURL1MRPL48MVK;MMABUACACATIP;CATIP-AS1GRHL1RASSF3EIF1AD;BANF1IL1RAPRGL3NGFTOPAZ1DOCK10MACROD2-IT1;MACROD2NEURLDIP2CATP13A5
Genes (83): ACVR1B, ADARB2, ADGRB2, AHRR, ARID3B, ASPSCR1, BAHCC1, BRD4, BRD7, CALB1, CCL27, CCNF, CDCA7, CDHR1, CELF5, CHEK2, CLASP2, CLUL1, CPA6, CPLANE2, CSF2RB, CUL4B, CXorf58, DAB2IP, DENND1C, DGKG, DNAAF5, EMC8, ESR1, FETUB, FGF12, GNAQ, GPATCH2, HECTD1, HERPUD1, HP1BP3, KIF26A, LRFN2, LRP1B, LRRC25, LZTR1, MGA, MGAT5, MIER1, MUC21, MYO16, NCKAP5L, NDEL1, NEDD9, NOB1, NOL4L, NUBPL, OR2G3, PCDH15, PDE6A, PEAK1, PHACTR2, PHLPP1, PITX2, PRDM15, PRMT2, PRPF3, PRR14, RASA3, RASGRF2, RGL3, RSPH14, SBNO2, SLC22A15, SLC25A15, SLC39A12, SLC44A3, SPACA7, SRARP, THSD4, TM6SF2, TMEM156, TMEM67, TRMO, WNT6, ZBTB46, ZNF280C, ZNF438

Column: KEPI_16_1853317.nxml--Unnamed_6
Genes (16): AREL1, ATP13A5, DIP2C, DOCK10, FAM174A, FBXO17, GRHL1, IL1RAP, MRPL48, NEURL1, NGF, RASSF3, RGL3, TOPAZ1, UACA, ZMYM1
